Paper: PMC4924651 (part 2 of 4)
Gene lists read by software from the paper's tables and supplementary files (Rummagene). Names were converted to human gene symbols, whatever the organism studied; row order is not kept.

Column: oncotarget-07-13416-s009.xlsx-Stat3-Maf-Batf-Irf4-Unnamed_2
Caption: overlap of predicted target genes between the species was found (Figure 3C, Figure S4, **Table S8**)
Genes (57): APBB1IP, ARHGAP25, ARHGEF3, ATXN1, BATF, BTLA, CD40LG, CDK6, CHST2, CST7, CTLA4, CXCR5, DTX3L, DUSP4, ELOVL6, EMP1, ETV6, FES, FLI1, FOS, GIMAP5, GIMAP7, GPRIN3, HELZ2, HIC1, ICAM1, IFIT2, IKZF4, IL9, IRF8, IRF9, KLF11, LAG3, LMNA, LRATD2, MAFF, MAP3K1, MUC1, MX1, NFATC1, NR4A2, OSM, PGGHG, PHLDA1, PPP1R16B, RCSD1, RGS1, RHOB, RUNX1, SBNO2, SEPTIN11, SKIL, SOCS3, SPSB1, TIGIT, TNF, ZFP36L2

Column: oncotarget-07-13416-s009.xlsx-Stat3-Maf-Batf-Irf4-Unnamed_3
Caption: overlap of predicted target genes between the species was found (Figure 3C, Figure S4, **Table S8**)
Genes (65): APBB1IP, ARHGAP25, ARHGEF3, ATXN1, BATF, BTLA, CD40LG, CDK6, CHST2, CISH, CPM, CST7, CTLA4, CXCR5, DTX3L, DUSP4, ELOVL6, EMP1, ETV6, FES, FLI1, FOS, GADD45G, GIMAP4, GIMAP5, GIMAP7, GPRIN3, HELZ2, HIC1, ICAM1, IFIT2, IKZF4, IL10RA, IL9, IRF8, IRF9, KLF11, LAG3, LMNA, LRATD2, MAFF, MAP3K1, MUC1, MX1, NFATC1, NOTCH1, NR4A2, OSM, PGGHG, PHLDA1, PLAUR, PPP1R16B, RCSD1, RGS1, RHOB, RUNX1, SBNO2, SEPTIN11, SKIL, SOCS3, SPSB1, STX11, TIGIT, TNF, ZFP36L2

Column: oncotarget-07-13416-s009.xlsx-Stat3-Maf-Batf-Irf4-Genes_predicted_to_be_bound_by_MAF
Caption: overlap of predicted target genes between the species was found (Figure 3C, Figure S4, **Table S8**)
Genes (31): APOL2, APOL3, BCL2A1, CAPG, CCR6, CD101, CD40LG, CDKN2C, CST7, CXCR5, DTX3L, EMP1, EPSTI1, FAS, GIMAP5, GLRX, GPR174, GZMB, IFIT2, IL1R1, IL23R, IRF9, KLF2, LBH, MAPRE2, RSAD2, RTP4, SESN1, SPSB1, TNF, TSPAN32

Column: oncotarget-07-13416-s009.xlsx-Stat3-Maf-Batf-Irf4-Unnamed_9
Caption: overlap of predicted target genes between the species was found (Figure 3C, Figure S4, **Table S8**)
Genes (51): APOL1, APOL2, APOL3, APOL4, AQP3, BCL2A1, CAPG, CCR6, CD101, CD200, CD40LG, CDKN2C, CST7, CXCR5, DTX3L, EMP1, EPSTI1, FAS, FOS, GIMAP5, GLRX, GNGT2, GPR174, GPRIN3, GZMB, HELZ2, IFIT2, IL1R1, IL23R, IRF9, KLF2, KLHL6, LBH, LMNA, LTB, MAPRE2, NIPAL1, PLTP, PPP1R3B, RNASEL, RSAD2, RTP4, SESN1, SLFN11, SLFN13, SMIM3, SPSB1, STAT1, STAT4, TNF, TSPAN32

Column: oncotarget-07-13416-s009.xlsx-Stat3-Maf-Batf-Irf4-Unnamed_10
Caption: overlap of predicted target genes between the species was found (Figure 3C, Figure S4, **Table S8**)
Genes (67): ANXA3, APOL1, APOL2, APOL3, APOL4, AQP3, ARC, BCL2A1, CAPG, CCDC50, CCR6, CD101, CD200, CD40LG, CDKN2C, CMPK2, CST7, CXCR5, DTX3L, ELOVL6, EMP1, EPSTI1, FAS, FOS, GADD45G, GATA3, GIMAP4, GIMAP5, GLRX, GNGT2, GPR174, GPRIN3, GZMB, HELZ2, ICAM1, ID3, IFIT2, IL1R1, IL21, IL23R, IRF9, KLF2, KLHL6, LBH, LMNA, LRATD2, LTB, MAPRE2, NIPAL1, PLTP, PPP1R3B, RCSD1, RNASEL, RSAD2, RTP4, RUNX1, SESN1, SLFN11, SLFN13, SMIM3, SPSB1, STAT1, STAT4, TIGIT, TNF, TSPAN32, VAV3

Column: oncotarget-07-13416-s009.xlsx-Stat3-Maf-Batf-Irf4-Unnamed_11
Caption: overlap of predicted target genes between the species was found (Figure 3C, Figure S4, **Table S8**)
Genes (84): ANXA3, APOL1, APOL2, APOL3, APOL4, AQP3, ARC, BATF3, BCL2A1, BCL3, CAPG, CBLB, CCDC50, CCR6, CD101, CD200, CD40LG, CDKN2C, CISH, CMPK2, CST7, CXCR5, DTX3L, ELOVL6, EMP1, EPSTI1, FAS, FOS, GADD45G, GATA3, GIMAP4, GIMAP5, GLRX, GNGT2, GPR174, GPRIN3, GZMB, HELZ2, ICAM1, ID3, IFIT2, IKZF4, IL1R1, IL21, IL23R, IRF9, ITGA3, KLF2, KLHL6, LAG3, LBH, LMNA, LRATD2, LTB, MAF, MAPRE2, NIPAL1, PIK3CG, PLAUR, PLTP, PMEPA1, PPP1R3B, PTCH1, RCSD1, RNASEL, RSAD2, RTP4, RUNX1, SESN1, SKIL, SLFN11, SLFN13, SMIM3, SPSB1, STAT1, STAT4, STX11, TIGIT, TNF, TRIM21, TSPAN32, UBA7, VAV3, ZFP36L2

Column: oncotarget-07-13416-s009.xlsx-Stat3-Maf-Batf-Irf4-Unnamed_19
Caption: overlap of predicted target genes between the species was found (Figure 3C, Figure S4, **Table S8**)
Genes (10): APOL2, CCDC50, DPP4, JUNB, LRATD2, LTB, PLAUR, SESN1, SYP, TBKBP1

Column: oncotarget-07-13416-s009.xlsx-Stat3-Maf-Batf-Irf4-Unnamed_26
Caption: overlap of predicted target genes between the species was found (Figure 3C, Figure S4, **Table S8**)
Genes (6): DDX60, FES, JUNB, LGALS1, MAF, SLFN11

Column: oncotarget-07-13416-s009.xlsx-Stat3-Maf-Batf-Irf4-Unnamed_27
Caption: overlap of predicted target genes between the species was found (Figure 3C, Figure S4, **Table S8**)
Genes (11): DDX60, DTX3L, FES, GPRIN3, JUNB, LGALS1, MAF, MX1, NCS1, SLFN11, SPSB1

Column: oncotarget-07-13416-s009.xlsx-Stat3-Maf-Batf-Irf4-Unnamed_33
Caption: overlap of predicted target genes between the species was found (Figure 3C, Figure S4, **Table S8**)
Genes (5): FOSL1, GPR174, IL21, LMNA, RNASEL

Column: oncotarget-07-13416-s009.xlsx-Stat3-Maf-Batf-Irf4-Unnamed_34; oncotarget-07-13416-s009.xlsx-Stat3-Maf-Batf-Irf4-Unnamed_35
Caption: overlap of predicted target genes between the species was found (Figure 3C, Figure S4, **Table S8**)
Genes (6): FOSL1, GPR174, IL21, LMNA, RGS1, RNASEL

Column: oncotarget-07-13416-s010.xlsx-Human_clusters-Unnamed_1
Caption: 0.05 localized closer to each other than could be expected by chance (Figure 3D, **Table S9**)
Genes (67): ADAM19, APOL1, APOL2, BATF, BTLA, CD101, CD200, CD84, CDK6, CMPK2, CSF2, DTX3L, ELL2, EPSTI1, FAS, FES, FNDC9, FOS, FOXP3, FURIN, GADD45G, GIMAP4, GIMAP5, GIMAP7, GLRX, GPR174, GRHL1, HLA-DRB1, HLA-DRB5, IFIT2, IFIT3, IL12RB2, IL17A, IL17F, IL2, IL21, IL23R, ITM2A, KLF11, LIF, LMNA, LTB, NFIL3, OAS1, OAS2, OAS3, OSM, P2RY10, PARP9, PRDM1, PTGFRN, RAPGEF6, RSAD2, SAMD9L, SEMA4A, SERPINB1, SERPINB6, SLAMF6, STAT1, STAT4, STX11, SYP, TBKBP1, TBX21, TNF, TNFSF11, UTRN

Column: oncotarget-07-13416-s010.xlsx-Human_clusters-Unnamed_2
Caption: 0.05 localized closer to each other than could be expected by chance (Figure 3D, **Table S9**)
Genes (68): ADAM19, APOL1, APOL2, BATF, BTLA, CD101, CD200, CD84, CDK6, CMPK2, CRYBG1, CSF2, DTX3L, ELL2, EPSTI1, FAS, FES, FNDC9, FOS, FOXP3, FURIN, GADD45G, GIMAP4, GIMAP5, GIMAP7, GLRX, GPR174, GRHL1, HLA-DRB1, HLA-DRB5, IFIT2, IFIT3, IL12RB2, IL17A, IL17F, IL2, IL21, IL23R, ITM2A, KLF11, LIF, LMNA, LTB, NFIL3, OAS1, OAS2, OAS3, OSM, P2RY10, PARP9, PRDM1, PTGFRN, RAPGEF6, RSAD2, SAMD9L, SEMA4A, SERPINB1, SERPINB6, SLAMF6, STAT1, STAT4, STX11, SYP, TBKBP1, TBX21, TNF, TNFSF11, UTRN

Column: oncotarget-07-13416-s011.xlsx-All_SNPs_common_genes-gene
Caption: a role in diseases such as celiac disease, hypertension and Parkinson's disease (Figure 4, **Table S10**)
Genes (259): ADAM19, ADORA2A, ANXA1, ANXA3, APBB1IP, APOL1, APOL2, AQP3, ARC, ARHGAP25, ARHGEF3, ARID5A, ARID5B, ATOSB, ATP2B4, ATXN1, BASP1, BATF, BCL2A1, BCL3, BTLA, CAPG, CBLB, CBX4, CCDC50, CCL20, CCR6, CD101, CD200, CD27, CD79B, CD82, CD84, CD9, CDK6, CDKN1A, CHST2, CMPK2, COL15A1, COXFA4L3, CPM, CSF2, CST7, CTLA4, CTSL, CXCR5, CYP1A1, DBP, DENND3, DHRS3, DPP4, DTX3L, DUSP10, DUSP4, ELL2, ELOVL6, EMP1, ENDOD1, EPSTI1, ETV6, EVI2B, FAS, FASLG, FES, FHL2, FLI1, FNDC9, FOS, FOSB, FOSL1, FOSL2, FRAT2, FRMD4B, FRY, FURIN, FYB1, G0S2, GAD1, GADD45G, GATA3, GBP5, GCNT1, GIMAP4, GIMAP5, GIMAP7, GLRX, GPRIN3, GRB7, GRHL1, GZMB, HLA-DRB1, HLA-DRB5, ICAM1, ICOSLG, ID3, IER5L, IFIT2, IFIT3, IFNG, IGFBP4, IKBKE, IKZF4, IL10RA, IL12RB2, IL16, IL17A, IL17F, IL1R1, IL1RN, IL2, IL21, IL23R, IL2RB, IL9, INPP4B, IPCEF1, IRF1, IRF4, IRF7, IRF8, IRF9, ITGA3, ITM2A, JAG2, JUN, JUNB, KIF5C, KIFC3, KLF11, KLF2, KLF3, KLHL3, KLHL6, KLRD1, LAG3, LBH, LGALS1, LGALS3, LIF, LMNA, LMNB1, LPP, LRATD2, LRRC32, LTB, MAF, MAFF, MAGI3, MAP3K1, MAP3K8, MAPRE2, MCOLN2, MUC1, MX1, MYB, NCS1, NFATC1, NFIL3, NIPAL1, NR4A2, OAS1, OAS2, OAS3, OASL, OLFM2, OSM, P2RY10, PARP9, PGGHG, PIK3CG, PIK3R5, PLAUR, PLSCR1, PLTP, PLXNC1, PMEPA1, POU2AF1, POU2F2, PPP1R16B, PPP1R3B, PPP3CA, PRDM1, PREX1, PRR33, PRR5L, PTCH1, PTGFRN, PTGIR, PTK2B, RAB37, RAPGEF6, RARG, RBPJ, RCSD1, RGL1, RGS1, RHOB, RIGI, RILPL2, RNASEL, RORA, RORC, RSAD2, RUNX1, RXRA, SBNO2, SDC4, SEMA4A, SEMA4C, SEMA7A, SEPTIN11, SERPINB1, SESN1, SIK1, SIPA1L2, SIT1, SKIL, SLAMF6, SLC2A6, SLC41A2, SLC43A2, SOCS1, SOCS3, SPHK1, SPSB1, STAP1, STAT1, STAT2, STAT4, STX11, SYNE2, SYTL2, TAP1, TBKBP1, TBX21, TENT5C, TIGIT, TLE2, TMEM131L, TNF, TNFAIP3, TNFRSF12A, TNFSF10, TNFSF11, TNFSF8, TRIM21, TSPAN32, UBASH3A, UTRN, VAV3, VIPR1, WIPF1, WNT10A, XAF1, XCL1, ZBTB18, ZFP36L2, ZHX2, ZNF831

Column: oncotarget-07-13416-s011.xlsx-All_SNPs_top20_human_genes-gene
Caption: a role in diseases such as celiac disease, hypertension and Parkinson's disease (Figure 4, **Table S10**)
Genes (755): ABAT, ABCA1, ABCG1, ABHD4, ABTB3, ACOT7, ACSS1, ACVR1, ACYP1, ADA2, ADAM19, ADAP1, ADD2, ADGRG1, ADM5, ADORA2A, ADTRP, AFAP1, AFF2, AFF3, AHCYL2, AK5, ALCAM, ANK1, ANLN, ANXA1, ANXA3, AOAH, APBA1, APBA2, APBB1IP, APOBEC3C, APOBR, APOL1, APOL2, AQP3, ARC, ARHGAP25, ARHGEF3, ARID5A, ARID5B, ARL3, AS3MT, ASB2, ASCL2, ATM, ATOSB, ATP12A, ATP1B1, ATP2B4, ATP6V1G2, ATP8A1, ATXN1, AXIN2, B3GALNT1, B3GNT5, BASP1, BATF, BBC3, BCAR3, BCL2A1, BCL3, BFSP2, BGLAP, BMPR2, BTLA, BTN2A2, C11orf21, C19orf38, C1orf162, C4BPB, C5AR1, CA8, CABLES1, CABP4, CACNA2D4, CALD1, CAPG, CAPN2, CARD16, CASP1, CASP4, CASS4, CBLB, CBS, CBX4, CBX8, CCDC106, CCDC50, CCDC74A, CCL2, CCL20, CCL22, CCL7, CCND1, CCNG2, CCNI2, CCR6, CD101, CD109, CD1A, CD1C, CD200, CD22, CD248, CD27, CD276, CD300A, CD33, CD38, CD48, CD52, CD69, CD79B, CD82, CD84, CD9, CDC42BPB, CDHR1, CDHR3, CDK6, CDKN1A, CDRT4, CDYL2, CEACAM21, CEND1, CEP112, CEP170B, CGAS, CHN1, CHRNA6, CHST2, CHST3, CIMAP1B, CLEC17A, CLEC2B, CLIC5, CLMB, CLN3, CMPK2, CMTM8, COL15A1, COL18A1, COL1A1, COL1A2, COL6A1, COL6A2, COL6A3, COXFA4L3, CPA5, CPM, CPNE7, CPT1A, CPVL, CR2, CRIM1, CSF1R, CSF2, CSF3R, CST3, CST7, CSTF2T, CTLA4, CTNNAL1, CTSB, CTSH, CTSL, CXCL13, CXCL8, CXCR5, CYB5R2, CYP1A1, CYTH3, DACT1, DACT3, DAPK1, DBH, DBP, DENND3, DGKH, DHDH, DHRS2, DHRS3, DHRS9, DISP1, DIXDC1, DMD, DMTN, DOK2, DPEP2, DPF3, DPP4, DRP2, DTNBP1, DTX3L, DUSP10, DUSP29, DUSP4, DZIP3, EGR4, EIF4EBP3, ELAPOR1, ELL2, ELOVL6, EMP1, ENDOD1, ENOX1, EPHA1, EPHA4, EPHX2, EPSTI1, ERP27, ERVH48-1, ESPL1, ETV6, EVA1C, EVI2B, F5, FAM167A, FAM184A, FAM43A, FAM89A, FAS, FASLG, FBXO15, FBXO34, FBXO6, FCGBP, FES, FGFBP2, FGFBP3, FGFR1, FGL2, FHIT, FHL2, FHL3, FKBP5, FLI1, FLNA, FLT1, FMNL2, FNBP1L, FNDC9, FOS, FOSB, FOSL1, FOSL2, FRAT2, FRMD4B, FRY, FSCN1, FSD1, FURIN, FUT8, FYB1, FYN, G0S2, GAB2, GAD1, GADD45G, GAL, GAPT, GAS6, GATA3, GBGT1, GBP1, GBP3, GBP4, GBP5, GCA, GCNT1, GCSAML, GDF10, GIMAP4, GIMAP5, GIMAP7, GJB6, GLI1, GLRX, GLT1D1, GMPPB, GNAI1, GNG10, GNG4, GNG8, GPA33, GPC1, GPR132, GPR87, GPRIN3, GRB7, GRHL1, GSDME, GSTA4, GSTM2, GUCY1A1, GUCY1B1, GZMB, HACD4, HAGHL, HAPLN3, HBA1, HBA2, HBB, HBG1, HBG2, HCAR1, HDAC10, HDAC9, HECTD2, HLA-DMB, HLA-DPA1, HLA-DPB1, HLA-DRA, HLA-DRB1, HLA-DRB5, HMSD, HPCAL4, HPGDS, HSD11B2, ICAM1, ICOSLG, ID3, IDS, IER5L, IFI16, IFI44, IFI44L, IFIT2, IFIT3, IFIT5, IFNG, IGFBP4, IKBKE, IKZF2, IKZF3, IKZF4, IL10RA, IL12RB2, IL13, IL16, IL17A, IL17F, IL18RAP, IL1A, IL1B, IL1R1, IL1RN, IL2, IL21, IL23A, IL23R, IL26, IL2RB, IL33R, IL4I1, IL6, IL6ST, IL9, INPP4B, INPP5F, IPCEF1, IQCJ-SCHIP1, IRF1, IRF2, IRF4, IRF7, IRF8, IRF9, IRS2, ISM1, ITGA2, ITGA3, ITGAE, ITGB2, ITGB7, ITIH4, ITM2A, JAG2, JAKMIP1, JAZF1, JUN, JUNB, JUP, KCNA3, KCNC3, KCNG3, KCNJ15, KCTD7, KDSR, KIAA0040, KIF26B, KIF5A, KIF5C, KIFC1, KIFC3, KLF11, KLF2, KLF3, KLF7, KLHL13, KLHL29, KLHL3, KLHL6, KLRD1, KLRG1, KRT79, LAG3, LAIR2, LAMA3, LAMP3, LAX1, LBH, LDHA, LDLR, LENG9, LGALS1, LGALS3, LGI4, LIF, LMCD1, LMNA, LMNB1, LOXL3, LPAR5, LPAR6, LPCAT2, LPP, LRATD2, LRRC32, LRRN3, LTB, LY9, LY96, LYN, LYPD3, LYZ, MAF, MAFF, MAGI3, MAML3, MAN1C1, MAP1A, MAP3K1, MAP3K8, MAP6D1, MAPK11, MAPK13, MAPRE2, MCOLN2, MCTP1, ME3, MEF2C, MELTF, MGAT5B, MICAL2, MINDY1, MINPP1, MMP2, MMP25, MMP9, MT1X, MTUS1, MUC1, MUSTN1, MVP, MX1, MYADM, MYB, MYO1E, MYO1G, NAPSA, NBL1, NCALD, NCEH1, NCR3, NCS1, NDUFAF8, NFATC1, NFIL3, NHS, NINJ2, NIPAL1, NIPAL4, NKD1, NKD2, NLRP3, NLRP6, NPFF, NR4A2, NTRK1, NTRK3, NUCB1, OAS1, OAS2, OAS3, OASL, OLFM2, OSBPL10, OSBPL1A, OSBPL3, OSCP1, OSM, P2RY10, PALD1, PALLD, PAOX, PARP9, PBXIP1, PCBP3, PDE1B, PDE6G, PDE7B, PFKFB3, PGBD1, PGGHG, PHACTR1, PHEX, PIK3AP1, PIK3CG, PIK3R5, PIK3R6, PIP4P2, PLAUR, PLCH1, PLK2, PLLP, PLSCR1, PLTP, PLXNC1, PMEPA1, POU2AF1, POU2F2, PPARG, PPP1R16B, PPP1R18, PPP1R3B, PPP1R3E, PPP3CA, PRDM1, PREX1, PRG4, PRKCB, PRKD3, PRPS2, PRR33, PRR5L, PRSS23, PTCH1, PTGER2, PTGFRN, PTGIR, PTGR1, PTGS2, PTHLH, PTK2, PTK2B, PTTG1, PYHIN1, QPCT, QPCTL, RAB11FIP1, RAB11FIP5, RAB15, RAB37, RAB38, RAMP1, RAPGEF6, RARG, RASGRF2, RASGRP3, RASGRP4, RBM47, RBPJ, RCSD1, RDH10, RDX, REEP2, RFX2, RGL1, RGS1, RGS14, RHOB, RHOBTB3, RHOU, RIGI, RILPL2, RIN3, RIPK2, RNASEL, RNF157, ROR1, RORA, RORC, RRM2B, RSAD2, RTN2, RUBCNL, RUNX1, RXRA, RYR1, S100A2, S100A4, SALL2, SAMD3, SARDH, SBF2, SBNO2, SDC4, SEMA4A, SEMA4C, SEMA7A, SEPHS2, SEPTIN11, SEPTIN5, SERPINA1, SERPINB1, SERPINB2, SERTAD2, SESN1, SGPL1, SHB, SHF, SHISA8, SIK1, SIPA1L2, SIPA1L3, SIRPB1, SIRPG, SIT1, SKIL, SLAMF1, SLAMF6, SLC16A5, SLC16A7, SLC1A5, SLC22A1, SLC27A2, SLC2A6, SLC35E4, SLC35F3, SLC41A2, SLC43A2, SLC7A8, SLC9A3, SMAD7, SMC4, SNPH, SNX30, SOCS1, SOCS2, SOCS3, SOD2, SOS1, SP110, SPARC, SPATS2L, SPHK1, SPI1, SPON1, SPP1, SPRY2, SPRY4, SPSB1, SRD5A3, SSBP2, STAP1, STARD4, STAT1, STAT2, STAT4, STIMATE, STOM, STRIP2, STX11, SUSD4, SUSD6, SYNE2, SYTL2, TAF4B, TAFA2, TAGLN3, TAP1, TBKBP1, TBX21, TEAD4, TENT5C, TFAP2E, TGFBI, THBS1, THEM5, TIAM2, TIFA, TIGIT, TIPE2, TLE2, TMC8, TMEM131L, TMEM200A, TMIE, TMPRSS3, TMPRSS6, TNF, TNFAIP3, TNFRSF10D, TNFRSF11A, TNFRSF12A, TNFRSF13C, TNFSF10, TNFSF11, TNFSF12, TNFSF13B, TNFSF8, TNNT3, TNS3, TPST1, TRAF3IP3, TRAFD1, TRIM21, TRIM22, TRIM38, TRIM8, TRPM2, TSPAN18, TSPAN32, TTC24, TUBA1A, TUBB3, TUFT1, TYMP, UBASH3A, USP6NL, UTRN, VAMP1, VASH1, VAV1, VAV3, VDR, VIPR1, VNN2, VPS37B, WIPF1, WNT10A, XAF1, XCL1, YJEFN3, ZBED2, ZBTB18, ZBTB7C, ZEB2, ZFP36L2, ZHX2, ZNF268, ZNF75D, ZNF831

Column: oncotarget-07-13416-s011.xlsx-All_SNPs_top20_mouse_genes-gene
Caption: a role in diseases such as celiac disease, hypertension and Parkinson's disease (Figure 4, **Table S10**)
Genes (1391): ABCB1, ABCB9, ABCD3, ABCG2, ABLIM1, ABTB2, ACOX1, ACOX2, ACP3, ACP5, ACSBG1, ACSL6, ACTN1, ACVR2A, ACVRL1, ADAD1, ADAM19, ADAMTS6, ADAMTSL4, ADAMTSL5, ADARB1, ADCY7, ADH1A, ADH1B, ADH1C, ADORA2A, ADRB2, AFMID, AFP, AGFG2, AHR, AHRR, AK1, AKAP13, AKNA, AKR1B10, AKR1B15, ALDH1L2, ALKBH2, ALPK2, ALS2, AMIGO1, AMIGO2, AMZ1, ANGPTL2, ANKH, ANKRD55, ANTXR2, ANXA1, ANXA2, ANXA3, ANXA4, ANXA6, AOPEP, AP1S3, APAF1, APBB1IP, APEX1, APOBEC1, APOH, APOL1, APOL2, APOL3, APOL4, APP, AQP3, AQP9, AR, ARC, AREG, ARF5, ARHGAP10, ARHGAP15, ARHGAP25, ARHGDIG, ARHGEF10, ARHGEF18, ARHGEF2, ARHGEF3, ARID3A, ARID5A, ARID5B, ARL5B, ARMC9, ARMCX6, ARRB1, ARRB2, ARRDC3, ART3, ASNS, ASPH, ASPNAT, ATG9B, ATMIN, ATP23, ATP2A3, ATP2B4, ATP5PD, ATP6V0A1, ATP6V0D2, ATP9A, ATXN1, AVIL, AVPI1, AXL, B3GNT2, B3GNT3, B4GALNT1, B9D1, BAMBI, BASP1, BATF, BBX, BCAM, BCAR1, BCAS1, BCAT1, BCL2A1, BCL2L11, BCL3, BCL7C, BCL9L, BEND4, BHLHE40, BICDL1, BIK, BIN1, BMAL1, BMERB1, BMP2K, BNIP3, BNIP5, BOLA1, BRI3, BSPRY, BST2, BTBD9, BTLA, C12orf60, C12orf75, C19orf12, C1QTNF6, C1orf74, C2CD4A, C2CD4B, C3orf80, C4orf33, C9orf152, C9orf72, C9orf85, CA5B, CALCOCO1, CALCRL, CALHM6, CAMK2B, CAMKK1, CAPG, CAPN3, CARD19, CASP3, CASP6, CASR, CASTOR1, CASZ1, CBARP, CBLB, CBX4, CCDC107, CCDC116, CCDC141, CCDC157, CCDC186, CCDC50, CCDC63, CCL18, CCL20, CCL3, CCL3L3, CCL4, CCL4L1, CCL5, CCNO, CCR2, CCR3, CCR4, CCR6, CCR7, CCR8, CCR9, CCRL2, CD101, CD160, CD1D, CD200, CD200R1, CD200R1L, CD226, CD27, CD274, CD3G, CD4, CD44, CD5, CD53, CD5L, CD6, CD70, CD72, CD74, CD79B, CD80, CD82, CD83, CD84, CD86, CD8B, CD9, CD96, CDC14A, CDC25B, CDCA7L, CDH24, CDK10, CDK5R1, CDK6, CDKN1A, CDKN2D, CDR2L, CDV3, CELA1, CELF2, CENPN, CEP15, CERCAM, CERKL, CFAP144, CHD7, CHLSN, CHN2, CHRM4, CHST10, CHST11, CHST2, CITED4, CKMT1B, CLCF1, CLDN12, CLDND1, CLTB, CMPK2, CMTM7, CNPY2, CNTLN, COBLL1, COL15A1, COQ8A, CORO2A, COX6A2, COX6B2, COXFA4L3, CPM, CPOX, CPT1C, CRAT, CREB3L2, CREM, CRIP2, CRISPLD2, CRMP1, CRTAM, CRTC3, CSF1, CSF2, CSN2, CSRNP1, CSRP1, CST7, CSTA, CTH, CTIF, CTLA4, CTSF, CTSW, CUEDC1, CUL7, CUX1, CXCL1, CXCL10, CXCL2, CXCL3, CXCR1, CXCR4, CXCR5, CXCR6, CYBA, CYP11A1, CYP1A1, CYP1B1, CYRIA, CYTH4, DAB2, DAP, DAPL1, DARS2, DAXX, DBP, DCLK2, DCLRE1A, DDIT4, DDR1, DECR1, DECR2, DENND1C, DENND3, DENND5A, DERL3, DHRS3, DIPK1A, DLG2, DMWD, DNAAF4, DNAAF9, DNAJC6, DNASE2, DNM1, DNM3, DNMT3A, DNTT, DOCK11, DOP1B, DPF1, DPP4, DPY19L3, DPYSL2, DST, DTL, DTX1, DTX3L, DUSP10, DUSP16, DUSP3, DUSP4, DUSP6, DZIP1, E2F3, EBF1, EBI3, ECE1, ECI2, EEA1, EEF2K, EEIG1, EFEMP2, EGLN3, EGR1, EGR2, EGR3, EHD1, EHD2, EIF2AK2, EIF4EBP1, ELK3, ELL2, ELOVL6, EMB, EMP1, ENDOD1, ENO2, ENPP2, ENTPD1, EPAS1, EPB41L2, EPB41L4B, EPCAM, EPHA2, EPHB2, EPHB6, EPHX1, EPN2, EPSTI1, ERC1, ERMN, ERN1, ESD, ESPN, ESYT2, ETV6, EVI2A, EVI2B, EVL, EVPL, EXT1, EYA2, F3, FAH, FAM117B, FAM20A, FAM241A, FAM53B, FARP1, FARP2, FAS, FASLG, FBLN1, FBXO17, FBXO2, FBXO48, FBXW7, FCRL1, FES, FGD3, FGF2, FHL2, FILIP1L, FJX1, FKBP11, FLI1, FLOT1, FLOT2, FMO5, FNBP1, FNDC3A, FNIP1, FNIP2, FOS, FOSB, FOSL1, FOSL2, FOXF2, FOXN3, FOXO1, FOXP4, FPGS, FRAT2, FRMD4B, FRMD6, FRMD8, FRY, FSD1L, FTH1, FURIN, FYB1, FYCO1, FZD7, FZD9, G0S2, GAD1, GADD45G, GALC, GALNT10, GALNT12, GALNT3, GAP43, GARIN3, GAS2, GATA3, GATD1, GATM, GBE1, GBP4, GBP5, GBP6, GBP7, GCC1, GCH1, GCLM, GCNT1, GCNT2, GFI1, GFOD1, GIMAP4, GIMAP5, GIMAP7, GIMAP8, GIPR, GJA1, GJA5, GLIPR1, GLRX, GLS2, GNA15, GNAL, GNAT1, GNB4, GNPDA1, GOLM1, GPR146, GPR15, GPR171, GPR183, GPR65, GPR83, GPRC5A, GPRIN3, GPSM2, GRAMD1B, GRB7, GRHL1, GRN, GSN, GTF2A1L, GYPC, GZMA, GZMB, H1-3, H1-4, H2BC12, HACL1, HAVCR1, HDAC7, HEG1, HERC3, HERC6, HERPUD1, HIF1A, HIPK2, HIVEP1, HIVEP3, HK1, HLA-DMA, HLA-DQB1, HLA-DQB2, HMCN2, HMGB2, HOMER1, HOMER3, HOOK2, HOPX, HPCAL1, HPDL, HSD11B1, HSPA1A, HSPA1B, HSPA4L, HYCC1, ICAM1, ICAM5, ICOS, ICOSLG, ID2, ID3, IER3, IER5L, IFI16, IFI27, IFIH1, IFIT1B, IFIT2, IFIT3, IFNG, IGFBP4, IGFBP7, IGSF8, IGSF9, IKBKE, IKZF3, IKZF4, IL10, IL10RA, IL12RB1, IL12RB2, IL15RA, IL16, IL17A, IL17F, IL17RA, IL18R1, IL1R1, IL1R2, IL1RN, IL2, IL21, IL21R, IL22, IL23R, IL2RA, IL2RB, IL36R, IL4R, IL6R, IL6ST, IL7R, IL9, ILDR1, IMPG2, INF2, INPP1, INPP4A, INPP4B, INSIG2, INSL3, INSL6, INTS4, IQGAP2, IQSEC2, IRAG2, IRAK2, IRF1, IRF2BP2, IRF4, IRF6, IRF7, IRF8, IRF9, IRGM, ISG15, ISG20, ISOC2, ITGA3, ITGA4, ITGB3, ITGB3BP, ITIH5, ITK, ITM2A, ITPK1, ITPKA, IZUMO1R, IZUMO4, JADE2, JAG2, JAK2, JAK3, JAML, JARID2, JCAD, JMJD1C, JUN, JUNB, KAT2B, KBTBD11, KCNK7, KCNMB4, KCNN4, KCTD11, KCTD14, KCTD6, KIAA0040, KIAA0232, KIF11, KIF15, KIF5C, KIFC3, KIT, KLF10, KLF11, KLF2, KLF3, KLF6, KLF9, KLHL3, KLHL6, KLRD1, KRAS, KRT17, L3MBTL3, LACTB, LAD1, LAG3, LAIR1, LAIR2, LAMC1, LAMP2, LARS1, LBH, LBP, LCP2, LEKR1, LGALS1, LGALS3, LGALS3BP, LGALS8, LGMN, LGR4, LIF, LILRB4, LINGO4, LIPG, LITAF, LMNA, LMNB1, LMO2, LPIN2, LPP, LRATD2, LRCH1, LRFN1, LRFN4, LRP11, LRP8, LRRC1, LRRC32, LRRC59, LRRC8C, LRRTM2, LSP1, LTA, LTB, LTB4R, LUM, LY6K, LYPD6B, LZTS2, MACIR, MAF, MAFF, MAGI3, MAN2A2, MAOA, MAP3K1, MAP3K20, MAP3K5, MAP3K8, MAP4K5, MAPKAPK2, MAPRE2, MARCHF3, MAST4, MBOAT2, MBP, MCF2L, MCM10, MCM4, MCOLN2, MCTP2, ME2, MED10, METRN, METRNL, MFHAS1, MFSD2B, MFSD6, MGAT4A, MGAT4B, MGAT5, MGLL, MGST2, MICAL1, MIF4GD, MIGA2, MLEC, MLF1, MLKL, MLLT11, MLLT6, MMAB, MMD, MMP11, MOV10, MPP4, MPP7, MPZL1, MS4A6A, MS4A6E, MT1H, MT1HL1, MT1X, MTSS1, MUC1, MUL1, MVD, MVK, MX1, MXD1, MXI1, MYB, MYH10, MYL4, MYLIP, MYO10, MYO18A, MYO1F, MYO3B, MYO6, N4BP1, N4BP3, NAB2, NACAD, NACC2, NAMPT, NAT8, NAV1, NAV2, NCKAP1, NCOA3, NCOA7, NCS1, NDRG1, NECTIN1, NEK6, NFAT5, NFATC1, NFATC2, NFE2L2, NFIL3, NFKBIE, NFKBIZ, NIBAN1, NIBAN3, NIPAL1, NLGN2, NLRC5, NME4, NMI, NOD1, NPAS4, NPPC, NPR3, NQO1, NR1D1, NR4A2, NR4A3, NRGN, NRN1, NRP1, NSG2, NSMCE1, NT5E, NTNG2, NUAK2, NUDT6, NUPR1, OAS1, OAS2, OAS3, OASL, ODC1, OLFM2, OMA1, ORM1, ORM2, OSM, OTUD1, OXCT1, P2RX7, P2RY1, P2RY10, P2RY2, P4HA2, PABIR1, PACSIN1, PADI2, PAG1, PAK1IP1, PAPPA2, PAQR8, PARD6B, PARP10, PARP12, PARP14, PARP8, PARP9, PATJ, PCDH7, PCMTD2, PDCD1LG2, PDCD4, PDE3B, PDE4A, PDE4B, PDE4DIP, PDE8A, PDGFB, PDK2, PDLIM4, PDXP, PEAK1, PELI1, PELI2, PENK, PER3, PERP, PGAM2, PGAP1, PGGHG, PGLYRP1, PGLYRP2, PGM2L1, PGPEP1, PGPEP1L, PHGDH, PHLDA3, PHLDB1, PHLPP1, PHOSPHO1, PHTF2, PIK3CG, PIK3R1, PIK3R5, PIP4K2A, PKIB, PLA2G4F, PLAAT3, PLAC8, PLAGL1, PLAUR, PLCB3, PLCD1, PLCG2, PLCXD2, PLEK, PLEKHF1, PLEKHF2, PLEKHO2, PLOD2, PLPP1, PLSCR1, PLSCR2, PLTP, PLXDC2, PLXNC1, PLXND1, PMEPA1, PML, POGLUT3, POLG2, POLK, POU2AF1, POU2F2, POU6F1, PPA1, PPFIA3, PPIC, PPIP5K2, PPM1J, PPP1R11, PPP1R15A, PPP1R16B, PPP1R1B, PPP1R3B, PPP2R3A, PPP2R5B, PPP2R5D, PPP3CA, PRDM1, PREX1, PRF1, PRICKLE1, PRKAR2B, PRKCA, PROCR, PROK1, PRR29, PRR33, PRR5L, PRRG4, PRRT2, PSMB8, PSMB9, PSPH, PSTPIP1, PTCH1, PTEN, PTGER4, PTGFRN, PTGIR, PTK2B, PTK7, PTPN1, PTPN14, PTPN22, PTPN5, PTPRCAP, PTPRE, PTPRF, PTPRJ, PTPRS, PYGM, PYHIN1, QSER1, RAB11FIP4, RAB19, RAB27A, RAB34, RAB37, RAB6B, RAMP1, RAP1GAP2, RAP1GDS1, RAPGEF6, RAPH1, RAPSN, RARG, RASAL1, RASGEF1B, RASGRP1, RASGRP2, RASSF2, RASSF3, RASSF8, RBFOX2, RBMS1, RBPJ, RBPMS2, RCN1, RCSD1, REC8, REEP3, REL, RESF1, RETREG1, RFLNB, RGL1, RGS1, RGS11, RGS16, RGS2, RGS3, RHBDF2, RHBDL3, RHEB, RHOB, RHOC, RHOG, RIGI, RILPL2, RIPK1, RIPOR1, RIPOR2, RIPOR3, RNASEL, RNASET2, RND1, RNF135, RNF144A, RNF149, RNF213, RNF43, ROBO3, RORA, RORC, RPP25, RPS6KA2, RRAD, RRAGD, RSAD2, RTKN2, RTN4RL1, RUNX1, RUNX2, RXRA, S100A11, S1PR1, S1PR2, S1PR3, SAMD4A, SAMSN1, SASH3, SBNO2, SCD, SCIN, SCML4, SCOC, SDC3, SDC4, SDCBP2, SDHAF4, SEC14L1, SEC24D, SELENBP1, SELENOP, SELL, SELP, SELPLG, SEMA4A, SEMA4C, SEMA4F, SEMA6D, SEMA7A, SEPTIN11, SEPTIN9, SERINC5, SERP2, SERPINA3, SERPINB1, SERPINB5, SERPINC1, SERPINE2, SERPINF1, SESN1, SESN3, SETD1B, SFI1, SFMBT2, SGK1, SGMS1, SH2D1A, SH2D3C, SH3GL3, SH3KBP1, SH3RF1, SHE, SHISA5, SIAH1, SIK1, SIK3, SIPA1L2, SIT1, SKAP2, SKI, SKIL, SLA, SLAIN1, SLAMF6, SLAMF7, SLC14A1, SLC15A3, SLC16A10, SLC16A6, SLC1A4, SLC25A1, SLC25A19, SLC25A40, SLC28A2, SLC29A2, SLC29A3, SLC2A6, SLC37A2, SLC39A1, SLC39A8, SLC41A2, SLC43A2, SLC46A1, SLC46A3, SLC4A11, SLC4A2, SLC5A3, SLC66A2, SLC6A8, SLC7A11, SLC7A5, SLCO3A1, SLCO4A1, SLFN12, SLFN12L, SLFN13, SLFN5, SLPI, SMAD3, SMARCD3, SMOX, SMPDL3A, SMTNL2, SNAI1, SNN, SNTB1, SNX9, SOAT2, SOCS1, SOCS3, SORCS2, SOX12, SP140, SP6, SPAG4, SPATS2, SPHK1, SPIB, SPRED3, SPSB1, SRPK2, SRXN1, SSBP3, SSBP4, ST14, ST3GAL1, ST6GAL1, ST6GALNAC2, ST8SIA1, ST8SIA4, ST8SIA6, STAB1, STAMBPL1, STAP1, STARD5, STAT1, STAT2, STAT3, STAT4, STAT5A, STAT5B, STC2, STK38L, STK39, STK4, STON1, STX11, STX12, STX1A, STXBP6, SULF2, SULT2B1, SUSD3, SWAP70, SYDE2, SYNE2, SYNGR1, SYNGR3, SYT11, SYTL2, SYTL3, TACC2, TAF11, TAP1, TAPBP, TAPBPL, TBC1D10C, TBC1D2B, TBC1D4, TBKBP1, TBX21, TCF4, TDRD7, TDRKH, TEC, TENT5A, TENT5C, TERT, TESC, TESK1, TET3, TEX15, TEX264, TG, TGFBR1, TGFBR3, TGM1, TGM2, THEMIS, THNSL2, THRB, THY1, TIAM1, TICAM2, TIGIT, TIMP2, TIPARP, TK1, TLE1, TLE2, TLE6, TLR1, TM6SF1, TMCC3, TMED7-TICAM2, TMEM131L, TMEM150A, TMEM154, TMEM158, TMEM170B, TMEM176A, TMEM176B, TMEM184B, TMEM229B, TMEM35A, TMEM71, TMTC2, TNF, TNFAIP3, TNFAIP8, TNFRSF12A, TNFRSF13B, TNFRSF14, TNFRSF18, TNFRSF21, TNFRSF25, TNFRSF4, TNFRSF8, TNFRSF9, TNFSF10, TNFSF11, TNFSF14, TNFSF4, TNFSF8, TNFSF9, TNIP3, TNNI1, TNNT2, TNP2, TNS1, TOR3A, TOX, TOX2, TP53INP1, TPI1, TPM1, TPM4, TRAF1, TRAF3, TRAF5, TRAF6, TRAT1, TREML2, TRIB3, TRIM14, TRIM21, TRIM3, TRIM36, TRIM5, TRIM7, TRNT1, TRPS1, TSPAN32, TSPAN5, TSPAN6, TSPAN7, TST, TTC28, TTC39B, TTC39C, TTLL12, TUBA3C, TUBB2A, TUBB2B, TUSC1, TWSG1, TXNRD1, TYK2, UBA1, UBASH3A, UBASH3B, UBD, UBE2E2, UBE2N, UBE2T, UBXN2A, UIMC1, UNC13A, UNG, UPP1, USP2, USP25, USP27X, UST, UTF1, UTRN, VAV2, VAV3, VCL, VEGFA, VIM, VIPR1, VLDLR, VRK2, WDFY2, WFS1, WIPF1, WIPI1, WLS, WNT10A, WNT10B, WNT3, XAF1, XCL1, XDH, XKRX, XYLB, YAE1, YPEL2, YPEL3, YPEL5, ZBED8, ZBP1, ZBTB10, ZBTB4, ZBTB7B, ZC3H12A, ZC3H12C, ZC3H12D, ZEB1, ZFP1, ZFP36L2, ZHX2, ZNF281, ZNF296, ZNF32, ZNF329, ZNF385A, ZNF395, ZNF467, ZNF473, ZNF595, ZNF608, ZNF827, ZNF831, ZNRF2, ZSCAN10, ZSCAN12, ZSWIM4, ZSWIM6, ZYX
